Paper: PMC10754036 (part 3 of 3)
Gene lists read by software from the paper's tables and supplementary files (Rummagene). Names were converted to human gene symbols, whatever the organism studied; row order is not kept.

Column: NIHMS1503373-supplement-Table_S2.xlsx-NS1-SUMO_B-isox-Gene
Caption: precipitation of RNA granule proteins in a dose-dependent manner (Supplementary Fig. 4C, 4D and **Supplementary Table 2**)
Genes (1183): JUP, IDH1, GPRC5A, RNPEP, CBR1, POLR1G, MRPS25, EIF2S3, NIBAN2, KATNAL2, FBL, RUVBL2, ACADVL, NDUFS8, CARM1, C8orf33, BAG4, KRT9, RPL10A, PKM, DDX21, MYCBP, MVP, SSB, MTDH, PARP1, ATP1A1, PLOD3, CRYZ, DBN1, AKR1C3, TCOF1, DHX37, ATP5PO, SART3, EXOSC1, ATIC, SF3A2, ERH, KHSRP, SYNCRIP, MKI67, RNMT, CLPB, PSPC1, SKIC2, STAT3, HNRNPUL1, CTNNB1, SLC25A3, CLTC, MRPS18B, CELF1, COXFA4, ASPH, HMGB2, DDX39B, SKIC8, UBE2I, PSMA7, MYH9, SURF6, CPNE3, RPL15, AGO1, DDX47, POLR2E, RCL1, TUBB3, SART1, RPLP1, BLVRA, MPHOSPH10, CCT2, RAVER1, VDAC3, NDUFB9, CSNK2B, VCP, DRG1, RBBP7, ACTR1A, CFL2, SLC2A1, PRNP, NDUFA11, TPM4, EIF5A, AHSA1, ANXA6, RBFOX2, DDOST, ESYT1, ECD, NOL6, UPF1, NDUFA8, RAB7A, MAPKAP1, LARP4B, PSMD14, RPS2, ACTB, ATAD3A, PTK2, APOBEC3C, RTCB, WASHC4, POP1, FUS, PRP4K, UBA1, SLC25A10, PSMB5, TNRC6A, GLUD1, IMP4, PYGB, PPIA, DNAJA3, PPP1CA, ARCN1, PRPF8, LIG3, TAF15, NLE1, LARP1, SEC23A, PDCD6IP, RPL37A, RALY, RRBP1, HNRNPA2B1, SLC27A2, POR, HNRNPDL, H1-0, RAN, SRSF3, OASL, PDCD6, THRAP3, CYC1, VDAC1, TBCB, THOC6, TRMT112, ANAPC7, RPL35, FASN, EIF3M, CWC27, RCN2, U2AF1, PSMD1, PHF5A, MAP1B, CAPN2, TIMM50, TPI1, AKAP8, ACTN4, SSR4, SLC25A6, PRKRA, SF3B1, NHP2, RPL23, PYCR2, DNAJC10, RPL7A, THOC1, NUDT21, PDIA6, EIF4G1, NUFIP2, ALDH1A1, TMCO1, RER1, DSTN, XRN1, MYO1C, ACTBL2, UBA2, PIWIL1, NAP1L4, PRPF6, MRPS7, EXOSC5, PNN, RPL36, GRWD1, CAT, NUDC, EEF2, XAB2, ANXA11, DHX8, ACTN1, ACLY, CLINT1, FAM171A2, PFN1, SF3A1, RPL35A, ECH1, AP2A2, SEC24B, RPL3, APEX1, RPL12, DNAJC8, NANS, EPHA2, OAS3, YWHAZ, RPSA, PDXK, ACSL3, PCBP1, LUC7L2, G3BP2, CCT7, TMED10, PSMA2, EIF3A, RPS10, IMPDH2, FLNB, STIP1, ATP10D, RPS4X, NMD3, LPCAT1, SPTAN1, MTCH2, RAB5C, AKR1B10, ATP6V1H, ZC3H18, DDX51, EPHX1, RPL13, UGT1A6, PPIH, GNB2, PLS3, YWHAE, MICU2, SNU13, NDUFS2, DDX31, PPA1, ATP1B1, EMD, YBX3, RRP8, STAU2, RBM7, SF3B2, PPP1CC, MRPS9, POLDIP3, AHCY, RPS29, GYS1, AKR1C2, ALYREF, P4HA1, METAP1, SDHA, CCT3, CD55, HUWE1, PNP, OTUD4, PDHA1, MYL6, LRPPRC, LRRC59, ACTG1, TCIRG1, NDUFA12, BOP1, HNRNPUL2, SMARCC2, DDX18, RPS15A, ARL6IP4, RPS5, DDX3X, ATP6V1A, TKT, AGR2, NAPA, KYNU, SUGP2, VEZT, RPS12, ATXN2, STAU1, NAMPT, LACTB, SEC16A, PRPF40A, ERGIC1, CNTN1, PLEC, WDR12, SF3A3, OSTC, PSMD12, RPS6, DDX23, CAPNS1, RHBDD2, POLR2A, SGPL1, EYA4, RRP1B, PPAN, IMMT, RBMX, HNRNPH3, ZCRB1, IBTK, SKIC3, S100P, PDIA3, OCIAD1, RPL22, NDUFA10, HMGB1, DDX52, SERPINB10, ATP5F1B, RPL32, XPO1, SEC61B, PSMD3, ATP5F1A, CTSA, RPL19, RAB14, CNDP2, UBR5, MRPL46, RAB10, RPS28, YTHDF3, M6PR, SNRNP200, SRSF1, RBM4, TNRC6B, HNRNPU, MRPL49, TFB1M, PPIB, SCFD1, NOP56, COPZ1, MRPS31, NAP1L1, CPSF2, ARPC3, TMOD3, SNRPD2, ILF2, RAD23B, PAK1IP1, ANXA1, NARS2, UTP3, PWP2, SRC, RPL27A, CAD, RPL17, NSUN2, TSLIG3A, SMU1, AKAP8L, CANX, PSMC2, CSE1L, LAS1L, EFR3A, CAND1, ITPR3, PNO1, USP39, RUVBL1, KPNA2, RDX, TSG101, ZC3HAV1, PLRG1, FUBP3, TMEM190, NIFK, CEBPZ, NPM1, DHX15, SRSF5, DYNLL1, SSBP1, HSD17B4, EIF6, GAPDH, GIN1, RBM17, AGO2, TEX10, PDLIM1, CYB5R3, FH, TUBA4A, EIF3K, AFAP1, PGAM5, TGM2, CDC5L, PTCD3, DDX5, GCN1, MYH10, NKRF, SF3B3, CDK1, TUBA1C, TOMM6, AGPS, RBM10, SFPQ, NUDT5, COPA, MGST3, PTBP3, PCBP2, AATF, NDUFB4, RPN1, UBTF, SEC24A, SLC7A5, S100A10, ZCCHC3, RPL24, PSMD11, FLII, RBM3, ACTR3, TUBB, MAT2A, LYAR, POLR2G, SRRM2, PLOD1, SPTBN1, EXOSC4, POLR1E, PATL1, ITGAV, IQGAP1, ERCC6L, KTN1, WDR1, INF2, RPL14, BRAT1, TMED9, DNAJA2, GTF2I, BTF3, TRA2A, PCID2, TOMM22, PCM1, CFAP20, TNS3, RPS20, IGF2BP1, BUB3, MLF2, ATXN2L, MCU, RPS19, RNH1, RPL10, PRPF19, SLC25A11, MRPS27, MRPS35, SIRT6, PRPF31, DDX50, SNX3, MCM3, EFTUD2, ISG20L2, CCT6A, MYOF, RPL26, GCLM, KRIT1, VIM, CD59, IPO9, IPO4, KHDRBS1, SRRM1, RRS1, FLOT1, AHNAK, EIF4A3, BAG2, RBPMS, TARBP2, DDX27, MYEF2, PTDSS1, GRSF1, ZFR, COPB2, EMC2, PSMA4, BUD23, RNPS1, CDC42, GNL3, NOP16, RAB2A, CKAP4, SUMO3, ALDH3A2, EIF4G2, RPL23A, YTHDF1, RRP9, CALU, EIF4A1, HSPA5, CRK, NOP58, MRPS34, THOC5, TRIM56, MRPS10, RPS8, EXOSC2, RPS7, TRIM32, RPP30, RAE1, HAX1, PDLIM5, SCAMP3, NPLOC4, CPT1A, UGDH, SARNP, TUBB8, PSMD6, PABPC1, AGPAT5, KPNA3, RBM4B, CORO1C, GPI, SNRPD3, RPL31, NPM3, BSG, CTSD, NOA1, MTERF3, RPL27, TTN, IPO7, HSPH1, RRP1, SSRP1, YBX1, PTGES3, SNRPD1, AKR1B1, HEXD, LBR, EPB41L1, LMNA, PSMB2, KARS1, LENG8, HSP90AB1, SF1, EIF5B, TARDBP, GNB1, MYO18A, ATP5F1C, CHCHD3, BCLAF1, GATAD2B, SUMO1, RPL8, RBM25, HSPB1, SDCBP, TNPO3, MMP19, GNAI1, FIP1L1, UQCRC2, SLC3A2, SYNPO, PTGES2, ZNF207, PSMC5, SUMO2, ESD, CARS1, LMAN2, TAGLN2, ANP32A, RBM47, ATP5PB, CCDC47, AGO3, AUP1, NDUFS3, EEF1A2, DPYSL2, RPS3, NSFL1C, PSMA5, PRDX6, NUMA1, CSNK2A2, MRPL15, PYCR1, ATP6V1B2, STRBP, G3BP1, PAF1, KRT1, NONO, APMAP, PRDX3, RRP12, GANAB, EIF3J, AP3M1, BASP1, TJP1, SMAP2, CPSF1, U2AF2, SRP68, NTHL1, RPL36AL, ZRANB2, SEC23B, AIFM1, TFG, USP5, HSPA14, YLPM1, TRMT6, SLC1A5, FNDC3B, PUM3, G6PD, HSD17B12, EIF3I, VAPA, SNRPA1, TOP2A, DYNC1H1, RPS3A, H1-4, CA12, LDHB, CHMP4B, SRSF9, SUPT16H, SAE1, UBAP2L, SURF4, U2SURP, PPP1R12A, AP2A1, HNRNPK, EIF2S1, NOP2, MRPL12, CTSB, TIAL1, RARS1, YWHAH, CNOT4, SREK1, MAPRE1, SAMM50, RPL18A, MOV10, EIF3E, STOM, UQCRFS1, MTHFD2, ALDOA, HSPE1, ALDH3B1, ANXA5, DDX28, ZNF622, DHX36, PSMB6, RBM14, TXNRD1, AP1B1, PUF60, TPP1, ABCF2, PES1, ANP32E, PON2, CAPRIN1, RPS24, NUP214, MYPN, LMNB1, FAF2, UCHL1, HNRNPH2, TBL3, DNAJC11, SRSF6, SRPK1, SON, ELAVL1, DAP3, KPNA4, MTREX, NUP54, STOML2, ZC3H11A, SRSF10, RBM34, SNRPA, DHX57, HNRNPF, RPL13A, GDI2, COPG1, HACD3, SNW1, MYO15B, EXOSC6, DDX46, TWF1, POLR2B, RPL30, SEC13, SCAF8, DDX1, HNRNPA1, PPM1G, PHB2, ADSL, DDX17, GLB1, NUP35, SMPD4, SRSF2, PSMD2, TUFM, NMNAT1, ETFA, CACYBP, SYMPK, RACK1, POLR1A, WDR5, PABPN1, DDX41, RPS15, PRPF4, HSPD1, IGF2BP2, PRPF3, SNX9, TIA1, FAM120A, RPLP2, TNIP1, ABCD3, CALR, MLEC, AGMAT, FTSJ3, RRP7A, LDHA, RPS9, MATR3, CCT5, AP3D1, TSPO, HP1BP3, NUP205, YWHAG, MRPL23, MSI2, TRIM25, HELZ, SRRT, PCNA, RPL29, DDX55, FUBP1, USP7, RPS16, PSMA6, TOM1, HADHB, SRSF11, TBCA, S100A11, RPS25, DHX29, EIF3L, NMT1, PGRMC1, MSH2, SVIL, PSMD9, STT3B, RBM28, TRMT10C, CTTN, ATP2A2, ACTR2, RPS21, FKBP3, TPM3, GART, ACIN1, DDX6, RANBP1, MCM7, CHLSN, NAF1, EIF2S2, SAFB2, KNOP1, NDUFS1, MYBBP1A, EBP, SNRPC, RTRAF, RPL5, BRIX1, TRIM47, CS, H1-3, TUBB6, MAPRE2, ANXA7, LACTB2, DIMT1, HSPA9, TSR1, MRPS22, NDUFA9, RPL11, SUB1, BABAM2, EXOSC10, FEN1, S100A6, MT-CO2, RIOX2, CBX3, ITGB1, ENO1, KPNA6, LARP4, DNAJA1, DDX56, ILF3, MRPL16, FARSB, RANGAP1, PRMT1, YWHAB, PWP1, GSR, LARS1, RTTN, UCHL3, TOP2B, SEPTIN7, TMEM43, RBMS2, AGFG1, POLR1C, LASP1, TMPO, CD44, MRTO4, NUBP2, AHNAK2, UQCRH, GPATCH8, SND1, MAK16, GPATCH4, RMP64, TRNAU1AP, MRPS17, PLCD3, PABPC4, RSL1D1, HNRNPAB, BCAS2, PBXIP1, PRMT5, HNRNPM, MYO1B, P4HB, ABCE1, EXOSC3, RPL6, CEACAM6, PSMC1, FMR1, PPP1R18, SERBP1, ATP5PD, ZCCHC8, PRDX5, PELP1, NCBP1, EXOSC7, RPL34, FSCN1, C1QBP, NUP155, CCT4, DNAJC9, NOC4L, TOP1, FTL, PSMC6, NUP88, CNN2, RPL18, PGD, PROX1, PUM1, RPL38, DERL1, EIF3D, ETF1, AP2B1, HSP90AA1, CYB5B, DKC1, CCT8, ANKHD1, EIF2AK2, CSTF3, SLTM, NDUFV1, AVEN, NTMT1, SRP72, DSP, ATP6V0D1, RBMS1, ADCY6, EEF1G, HDGFL2, PDIA4, BLVRB, MDH2, SRSF7, APOOL, SRP54, NOLC1, ACACA, MGST1, RBM39, HNRNPA0, NUCLEOLIN, TOMM40, MRPL37, API5, TRA2B, RPL7, STRAP, NUP62, YARS2, SUPT5H, LRP4, PHGDH, PURB, ASNS, TSPAN10, RPS13, EWSR1, PSMD5, RTN4, CD109, PAICS, SAMD4B, CAPZA2, CAVIN1, H1-2, SF3B4, PRDX1, VDAC2, GIGYF2, GNAI3, RBM42, ACOT9, DHX30, SLC25A13, MRPL1, ERAL1, RPL4, PPP1R9B, ADAR, TUBG1, TLN1, MEPCE, H1-10, HSPA8, PCK2, ANXA4, RPS27L, RPS26, EXOC5, LUC7L3, RPS11, SFXN1, MED15, DDX54, EXOSC9, DDX24, EIF2A, TCEA1, POLR2C, CAPZA1, RPS27A, COPE, HNRNPL, RPLP0, XRN2, CNBP, WDR18, PFKP, PRRC2C, SPTLC1, RPS18, NOP53, S100A4, PPP2R1A, TRIM28, ERLIN2, MSN, C12orf43, MISP, SORD, CCAR2, SSR1, VARS1, UBAP2, NUP93, ATP5MF, SNRPB, MDH1, DAD1, CDC73, PSMD13, RO60, GNS, HINT1, SHMT2, ANXA2, PHB1, RPS27, NOL9, DECR1, DNAJC7, TIMM17B, MACF1, RANBP2, DEK, HKDC1, KPNB1, TOMM70, USP10, GNG12, TFRC, FLNA, SEC31A, DNAJB11, LTV1, AGK, ALDH2, CD9, ANXA3, CPS1, POLR1B, CAPN1, MRPS5, HNRNPH1, DHX9, HNRNPC, PSMA1, ZNF326, BMS1, MRPL48, EIF3G, NT5E, HNRNPR, PSMB3, RPL21, XRCC5, PSMD7, DNAAF5, LSM12, OLA1, NUP98, UQCRC1, WDR36, XRCC6, PDCD11, MTHFD1, DAZAP1, IFIT1, TCP1, CALD1, ALDH3A1, IARS1, MBOAT7, PICALM, ASAH1, MACROH2A1, HSD17B10, TRMT1L, CROCC, NQO1, PLCD1, PRPF39, HDLBP, LGALS1, SEPTIN9, IPO5, RPS14, PA2G4, HNRNPA3, YTHDF2, MED23, NAT10, NXF1, YWHAQ, GOT2, SNRNP40, TRAM1, RPS23, DUSP11, FXR2, PGK1, SEPTIN11, HNRNPD, PMVK, ALDOC, KRR1, SQSTM1, RPN2, CTNND1

Column: NIHMS1503373-supplement-Table_S2.xlsx-Overlap_NS1_McKnight-Gene
Caption: precipitation of RNA granule proteins in a dose-dependent manner (Supplementary Fig. 4C, 4D and **Supplementary Table 2**)
Genes (466): RPL3, NCBP1, LUC7L3, SLC25A1, WDR12, RPL23, TOMM40, NOLC1, IQGAP1, MED4, XRCC6, HSPA8, RPL12, COXFA4, GPATCH4, AKAP8, VDAC2, DDX51, GAPDH, IARS1, EIF4A1, MYH9, PGAM5, LIG3, RPS23, CALR, RUVBL2, CHERP, EPRS1, SRRM2, KRT9, AP2A1, TAF15, SNRPA1, UPF1, MRPS31, NUCLEOLIN, YTHDF3, CPSF1, RPL7A, DHX8, PRPF6, HNRNPDL, SNRNP40, POLR2I, LYAR, NOA1, NUP62, RBM14, DDX1, RPL35A, MYEF2, DYNC1H1, RPS18, POLR2A, DYNLL1, DAZAP1, RPA1, LDHB, RPS15A, RPS28, PCNA, KPNA3, TPR, RPL17, AKAP8L, CCT2, ATP5F1A, ATP5F1C, NPM1, ALDH1B1, H1-10, TPI1, DDX21, LPCAT1, APEX1, RRP12, HNRNPA2B1, HNRNPUL2, DRG1, GEMIN5, HDLBP, NONO, KRT1, NUDT21, PRPF3, SEC61B, NDUFA9, MPHOSPH10, EEF1B2, DIMT1, SLC25A11, RPL7, RPL23A, DDX42, PRPF8, SRSF5, SSRP1, SVIL, EXOSC10, NOP58, EIF2S1, HNRNPF, PHB1, GNB1, GTPBP4, HNRNPH2, RPL4, SYNCRIP, RPLP1, NMNAT1, RPL10A, U2AF2, BMS1, RPL27A, SFXN1, RPL38, NUP205, KHSRP, MRPL16, AGL, RPL26, EXOSC6, HMGB2, G3BP2, RNPS1, DDX46, TUFM, ZCCHC3, PPIB, RBM34, ANXA1, RRP9, LARP1, NHP2, SF3A3, CCDC47, RPS7, PTCD3, CCDC124, MTDH, STOML2, WDR18, RPL19, RBM3, U2AF1, CWC27, LMNB1, MSN, PCBP1, NUP210, PRKDC, ZC3HAV1, RPS14, NXF1, COPA, RPLP2, CPNE2, RPL15, RPN1, POP1, MRPS7, CAPZA1, ZRANB2, SRSF11, CDC42, HSP90AA1, DHX9, HNRNPH3, PFN1, CDC5L, PDCD11, TBL3, TARDBP, RPL6, MCM3, AGO2, NDUFS1, CCAR2, GNAI1, THOC6, EIF3E, ELAVL1, RPS26, HNRNPU, NOP16, PRPF4, SLC25A5, TOP1, RPS25, CLIC1, RTCB, RPL18A, TRA2A, SERBP1, EEF2, SRSF10, GPATCH8, RAB10, SF3B2, KHDRBS1, HNRNPA3, RPS24, LAS1L, HSPD1, ATP5F1B, YWHAQ, JUP, SUGP2, POLR2E, MDH2, DDX27, RPL29, EIF5B, YWHAE, DEK, ABCF2, DDX5, NPM3, CFAP20, CAND1, NUP88, BUB3, POLDIP3, RAE1, RPL14, XRCC5, SUPT16H, PRPF19, CHLSN, VCP, RPL35, FBL, HACD3, DUSP11, VIM, DDX23, SNRNP200, WDR36, H1-4, YBX3, USP10, HNRNPL, HADHA, HELZ, RPS16, YWHAG, PARP1, RPS10, SFPQ, KPNA2, MRPS18B, PLEC, DDX3X, SF3A1, PRDX6, RPL24, RRBP1, HNRNPR, HSPB1, STAU1, EIF3A, LRRC59, RPN2, SNRNP70, RPL10, DDOST, C1QBP, RPS4X, RPS12, PNN, PTBP1, NUFIP2, PPP1CB, HSP90AB1, HNRNPM, PUM3, SNRPD2, YTHDF2, RPL13A, CLTC, RNMT, RPL36AL, RPL28, PA2G4, RPS27, SRSF1, KRI1, RPL8, RPL22, SKIC3, SRP72, HSD17B10, NUP93, DDX18, SART1, RANBP2, RPL5, DHX57, SLC1A5, CPSF6, SNRPD1, DDX41, SMG6, RBMX, PURA, TMPO, EDF1, POLR1A, SLTM, RPLP0, POLR1E, EIF3I, MRPL44, RPL34, LBR, SNRPF, RPS19, PABPC1, GNAI3, NOP56, MRPS9, RBM17, YTHDC2, DLST, H2BC12L, MTREX, DNAJC8, SNRPC, NOL9, GNL3, CCAR1, RPL13, HNRNPUL1, IGF2BP1, PPP1CA, TSLIG3A, SRP9, RUVBL1, CDKN2AIP, TUBB4B, RSL1D1, PNKP, RPS11, SF3B4, BOP1, RPS8, RPS3, SNW1, FTSJ3, POLR2C, GRWD1, RPS5, KRR1, FKBP3, PWP2, SF3A2, DDX54, LUC7L2, USP39, RBM28, FLNA, ZNF622, FXR2, SF3B3, RPL37A, SRSF9, ERH, SRSF3, MYBBP1A, DDX28, IGF2BP3, DNAJA3, DHX30, RPL18, G3BP1, NUP98, POLR1C, NDUFS3, VDAC1, AIFM1, SUB1, RPS9, RBM42, ATP5PO, PHB2, SRSF6, RACK1, KPNB1, MOV10, HSPA5, XRN1, MRTO4, RRP8, RBM25, RPS2, SRRT, NOP2, FARSB, RPL7L1, DSP, RPS13, EIF2S3, RRS1, FEN1, THRAP3, BCAS2, RPS6, DHX29, SLC25A6, RBM8A, DDX6, YBX1, RTRAF, PDCD6, RPL27, MYO1B, MRPS5, PHGDH, RO60, RPL21, TRMT1L, SF3B1, LRRC47, FASN, HNRNPA1, GCN1, H1-2, PDHB, CDC73, EMD, MRPL41, MRPL11, PRPF40A, HNRNPA0, NAT10, FUBP3, EIF6, PRPF31, OGDH, RBM4, RPS3A, UBA1, EIF4A3, RBM10, RBM4B, HSP90B1, FAF2, STRBP, SSR4, ANXA2, PELP1, SSBP1, LARP4B, RPL11, WDR5, SNRPE, SNRPA, PHF5A, FMR1, TIAL1, RPL30, PRP4K, HSPE1, ILF2, SURF4

Column: NIHMS1503373-supplement-Table_S2.xlsx-Overlap_NS1-SUMO_McKnight-Gene
Caption: precipitation of RNA granule proteins in a dose-dependent manner (Supplementary Fig. 4C, 4D and **Supplementary Table 2**)
Genes (447): PPIB, VDAC1, RPS28, PRKDC, SNRPC, RPS25, TUBB4B, SSBP1, NDUFA9, SRSF11, STRBP, PRPF31, MSN, TAF15, NPM1, NUP88, PHF5A, MYH9, RBM14, GPATCH4, DDX1, RBM17, SRPK1, RPN1, SNRPD1, RPS27, RPLP2, SURF4, SYNCRIP, U2AF1, BMS1, H1-10, SUPT16H, KHSRP, APEX1, MCM3, LUC7L3, HNRNPF, TPI1, RPL23, CCT2, COXFA4, HNRNPU, HMGB2, CDC73, CPSF2, TOP1, TFB1M, RPS3A, LAS1L, CAPRIN1, PDCD6, SF3A1, WDR5, NOP2, GAPDH, NOP56, SLC25A11, DDX21, FXR2, RPL18, NUP210, DDX46, DYNLL1, NXF1, RPL24, FUBP3, EIF3A, GPATCH8, TARDBP, UPF1, PRPF40A, PWP2, SF3A3, RRP9, RRS1, RPL36, FARSB, NOLC1, DRG1, RPL35A, RPL10A, RBM10, RPL21, GNL3, ZRANB2, ATP5F1B, PHGDH, HNRNPUL1, RPS11, HNRNPH3, POLDIP3, AP2A1, EIF2S3, PNN, DDX3X, SRSF5, FAF2, RACK1, RPLP1, STAU1, RSL1D1, FBL, TSLIG3A, NOP16, DEK, HACD3, POLR2E, SLC1A5, NUP98, FKBP3, PRPF4, GNAI3, CAND1, RPS6, YWHAQ, G3BP2, TRMT1L, LPCAT1, LARP4B, PTBP1, NCBP1, HSPA8, NUP93, HSP90AA1, SRRT, RPS29, RBM4B, POP1, NAT10, RPS23, RPL30, RPS9, HSPE1, KPNB1, RPL27A, SNRNP70, RPL29, DDX51, RPS3, CHERP, RPL37A, HNRNPL, POLR2A, MPHOSPH10, LMNB1, PUM3, POLR1E, HSPA5, ZC3HAV1, PFN1, HNRNPA3, AGO2, EIF6, RAE1, RBM42, RPL13, NDUFS1, MRPL46, STOML2, BCAS2, NUFIP2, HELZ, RPL13A, BOP1, RO60, WDR18, SFXN1, RRBP1, THRAP3, EIF4A3, RPL10, DDX6, EIF3G, MRPS9, RPS14, NHP2, MYO1B, RPL38, RPL5, EXOSC10, EDF1, RPS24, YWHAE, SRSF10, GNG12, RBMX, RTCB, RBM34, SNW1, NOC4L, PRPF19, YTHDF3, ANXA2, DDX23, SF3B3, DHX30, CCDC47, DDX41, PKM, SAFB2, NONO, FMR1, HNRNPM, POLR1C, HNRNPA2B1, GNAI1, RUVBL2, SF3B4, YBX1, USP10, CDC42, WDR36, PRPF8, DHX8, MYH10, ABCF2, G3BP1, SRSF1, DDX5, PELP1, FASN, THOC6, SLTM, YWHAG, UBA1, SF3B2, CHLSN, SSR4, SF3B1, RNMT, RPS4X, PDHB, YBX3, SKIC3, SUB1, VIM, DNAJA3, ILF2, PHB1, DHX57, TRA2A, MTREX, MRPS5, RPS18, PARP1, PTCD3, RPL12, HNRNPA0, DDX18, RPS10, DLST, CLPB, POLR2C, PRP4K, RPL17, HNRNPH2, CWC27, FTSJ3, SF3A2, DDX42, PGRMC1, RPS21, RPS5, NOA1, RPL26, IGF2BP1, RPL35, RPL22, ATP5F1A, RBM4, ENO1, ZCCHC3, KHDRBS1, PRPF6, HSD17B10, PCNA, RPL4, NUP62, GRWD1, RPL28, RPL14, NUCLEOLIN, RPS7, RBM25, TUFM, SNRNP200, ATP5PO, DAZAP1, EIF4A1, KRT1, RPS12, CALR, SRP72, HSPD1, XRN1, WDR12, SNRPA, H1-4, CFAP20, RPL7, TMOD3, LBR, IQGAP1, CDC5L, HNRNPA1, SNRPA1, GTPBP4, EEF2, CLTC, HNRNPR, NPM3, SLC25A6, IARS1, SFPQ, AKAP8, YTHDF2, DDX28, NDUFS3, XRCC5, SART1, SERBP1, THOC5, NOL9, RPL7A, MGST3, ERH, EXOSC6, HNRNPUL2, PA2G4, NUDT21, MYBBP1A, HSP90AB1, USP39, HSPB1, RPL34, MRPL16, TIAL1, PCBP1, RPL8, SEC61B, DHX29, SNRNP40, SRRM2, SLC25A5, DSP, MRTO4, IGF2BP3, DDX27, RPS15, KRT9, RPL11, PPP1CA, PGAM5, RPL7L1, RTRAF, RPS26, RPLP0, NUP205, EIF5B, MDH2, KRR1, KPNA3, RPS19, RBM3, RPS8, PURA, XRCC6, EIF3I, BUB3, U2AF2, SURF6, COPA, C1QBP, SNRPD2, GATAD2B, GNB1, FEN1, SPTBN1, DIMT1, CCAR2, SMU1, VDAC2, BRIX1, LYAR, RPL36AL, POLR1A, DDOST, AKAP8L, LDHB, LARP1, DDX54, SRSF3, RPL27, PRPF3, RRP8, DUSP11, SRSF9, ELAVL1, RPL19, MRPS7, H1-2, RPL3, RPS13, RBM28, SSRP1, KPNA2, DNAJC8, PDCD11, TMPO, DHX9, TBL3, NMNAT1, EMD, HSP90B1, CAPZA1, SUMO2, JUP, EIF2S1, EIF3E, DYNC1H1, RNPS1, PHB2, HDLBP, AIFM1, MYEF2, NOP58, LIG3, RPS15A, RRP12, MRPS31, LRPPRC, HNRNPDL, RPL6, HADHA, PLEC, SRSF6, VCP, RPS16, ZNF622, PABPC1, TOMM40, RUVBL1, LRRC59, RPN2, RPL18A, RPS2
